Paper: PMC4667397
Source: Rummagene, which extracts columns of genes from supplementary tables. Genes are given as human symbols even where the study used another organism, and not in the table's order.

Column: v1.xml-Table_1-HumanDiseaselocus
Genes (7): MCPH1, STIL, ASPM, WDR62, CPAP, CDK5RAP2, CEP135

Column: v1.xml-Table_1-Genesymbol
Genes (6): STIL, WDR62, ASPM, CDK5RAP2, CEP63, CEP135

Column: v1.xml-Table_1-Mouseorthologue
Genes (10): CEP135, CPAP, WDR62, ASPM, CEP152, CDK5RAP2, PLK4, MCPH1, STIL, CEP63
